Source: Rummagene, which extracts columns of genes from supplementary tables. Genes are given as human symbols even where the study used another organism, and not in the table's order.

Genes (10): FAU, HTR1E, RPS16, RPS17, RPS19, RPS20, RPS21, RPS24, RPS26, RPS29
Column: SC-016-D5SC01100K-s002.pdf-0-S4

Paper: PMC12107286
